Paper: PMC9687654
Gene lists read by software from the paper's tables and supplementary files (Rummagene). Names were converted to human gene symbols, whatever the organism studied; row order is not kept.

Column: bioengineering-09-00655.nxml--Target_Gene
Caption: (TaqMan) Primer Design Tool (GenScript, Piscataway, NJ, USA) and synthesized by Lytech (Moscow, Russia) (**Table 1**)  Primer and probe sequences of related genes for qPCR18S rRNABCL2BCL2L1RAC1CAV1CASP3BAX
Genes (6): RAC1, BCL2L1, CASP3, BAX, CAV1, BCL2
